Gene lists read by software from the paper's tables and supplementary files (Rummagene). Names were converted to human gene symbols, whatever the organism studied; row order is not kept.

Genes (181): RNF145, ITGAE, MFAP2, TTC7A, VIT, SCNN1A, IGF2R, TSKU, SCD, CD5, C9orf72, ADAM19, SYNGR1, KLF12, LHPP, SIK3, ATXN7L1, TP53BP2, SNED1, SLC26A8, HMCES, DCSTAMP, LPCAT3, REG1B, SEC16B, ABCG1, UBASH3A, TNFSF13B, ADK, HK2, VARS1, SLC2A1, SLC38A12, CHRNE, CXXC5, RFTN1, RAD51B, SPNS3, TNFRSF8, DAPK2, CHLSN, APBA2, HCLS1, SINHCAF, PRAM1, KRT2, OR2B2, RGS14, VILL, IL6R, GMEB2, ZNF862, TNS1, CHSY1, AMPD2, RPTOR, SLCO2B1, MAP2K6, MECR, EIF4EBP1, DOCK1, SLC43A1, FIS1, CCDC102A, KANK2, PTGDR2, PLEKHF1, RAB6B, FGD2, HIVEP3, GSE1, IFT38, TBX10, WLS, IKBKE, SEMA4B, NYNRIN, SLC7A11, NOLC1, KCNH2, KHSRP, RCL1, CCDC47, NRXN2, IGF1R, RILPL1, SP140, LCK, RPS6KA4, DNMT3A, RXFP4, MAD1L1, PHC2, YJEFN3, ZFPM1, SLC2A9, FKBP5, TTC7B, ITCH, SGMS2, MAP3K5, TBC1D24, ZPBP2, SYTL3, MAML1, TSPAN18, PXN, SMURF1, GPD2, ZBTB16, NEDD4L, GLI1, GPRIN3, ADGRG3, ACACA, ADD1, DHRS3, DNAAF2, EVL, ANXA6, PTPRCAP, ATP8B2, ZNF652, RPAP1, PRDM11, GOLIM4, KIF3B, CEMP1, H2BC5, GABBR1, GSTO1, VWA7, TRAF5, ST3GAL5, ARHGAP24, KLF13, CILP, DMTN, SEC14L2, DUS3L, NMNAT3, SKIL, PDE4DIP, KDM4B, INHBC, ARID1B, TMEM64, MSMO1, DIPK1B, CXCR5, TPRG1, NHLRC4, FAM178B, SMG6, SVIL, MACF1, FCMR, PHGDH, PDZD8, SLC10A6, MARCHF6, ASB2, CYTIP, PRDM16, RASA3, PTP4A2, SKI, PIK3R1, DENND2D, SLC25A26, RALGDS, PRF1, ACVR1, NCOR2, SPIDR, TTC38, DHCR24, CYP51A1, IL1RN, DENND1B, ERGIC1
Column: Data_Sheet_2.xlsx-ST3-Unnamed_3
Caption: testing, a total of 167 significant and consistent probes corresponding to 126 unique genes (**Supplementary Tables 2**)  Click here for additional data file

Genes (599): CCDC59, HACL1, SYTL3, KYAT3, MSX1, ODAD1, PTPRC, TCF21, CHSY1, SLC66A2, ZMAT4, CDK5R1, RNF8, FOSB, NCS1, PSMD6, ZNF784, UBAP2L, TGM6, MCM7, ANKRD13B, LIN54, WAC, TCERG1L, HADH, SHISA9, SMYD2, ADAM32, HNRNPK, TRIM61, AP1S1, SSC4D, EIF4B, ZNF280D, TSEN34, CACNA1E, MOAP1, CLP1, DEAF1, GRB7, RNF5, RTRAF, WNT16, PTER, LTBP1, ADORA2B, METTL8, RAB11FIP5, SYNPO, ESS2, AEBP1, HSPA1B, PIRT, TPO, C1orf35, CIZ1, RRP1B, MAIP1, MRAP2, SERPINA11, PIF1, WDR18, COPG2, HID1, NUCLEOLIN, LRP2, HLA-DQA2, MAP4, JADE2, BMPR2, PTDSS2, MGAT4C, NLRP4, PPP1R27, FBH1, TCF12, SNTG1, MAP10, TRAFD1, CYP27C1, PWP2, EDAR, CDCA3, MUTYH, EIF4A3, OR10H1, DNAJC22, LRIG3, KRAS, PDS5B, NUP62, CNPY2, CREM, SMARCA4, DMBX1, TBC1D30, RORA, SP9, CLUL1, PGAP3, C5orf52, SAMD3, ITPR2, TLL2, SPRED2, DTX4, PTPRJ, LYPD1, PPP2R2C, CPEB2, RAPGEF1, WRN, ZSCAN12, NOP9, UNC79, CH25H, ZNHIT2, RUNX3, NID2, BEGAIN, TMEM266, STON1, IL6, R3HDML, PSMD11, WWC1, POPDC2, DBP, EEF1AKMT1, ETAA1, BPHL, NISCH, IL36RN, RAB12, ITIH4, PCMTD1, PITRM1, SOWAHB, ERICH6, DNAJC7, ADAM33, MTUS2, DPP6, GJB6, H2AC16, PSAPL1, POU2F2, ATP13A5, ODC1, PCED1B, IFNAR2, GAD1, FBXL14, ADARB2, MAFF, PHF21B, CLCF1, AHNAK2, FARS2, NFKBIA, TENM4, CCDC30, RBMXL1, FRMD3, DSC3, CDC42BPB, DIO2, DTYMK, RERE, AKAP1, PALM2AKAP2, CLDN11, RNF126, PPT2, CDC42EP3, IL4I1, MRPL49, NCAM1, EBF2, MFSD11, MRPL28, KCNJ18, YY1, SGPL1, SPHKAP, IVL, ANKRD27, PRAC1, ADSS2, GRIK2, SEC63, BOLL, NKX2-8, ZNF527, SCAND1, JMY, SLC49A4, RCVRN, GEMIN7, WNT2B, GLOD4, ARHGAP23, MAP3K1, IGSF9B, PKNOX2, UNKL, C12orf56, MOV10, MYO16, TSGA13, AHR, LRRK1, SKOR1, CELSR1, VAPA, CENPT, KREMEN2, TPK1, SLC22A11, CCDC183, NABP1, CFAP73, SLC8A3, ANO7, KIAA1191, PIWIL3, NDUFAF3, MAST1, ABL1, RGS6, HENMT1, DNER, CYP2D7, CREB3L2, COPZ2, IL17RA, VANGL2, ATP6V1B1, SP4, MFSD8, MIA3, GRIN2C, SRSF7, GDAP1L1, SLC39A6, TPBG, TADA2B, RAB3GAP2, CCDC102A, MAD2L2, INAVA, SPATS1, ASB18, DGKD, HSPB8, FTSJ3, MAN2A2, OPRD1, FGF14, ZNF487, HMGA2, DDX39B, PNMA8B, SYPL1, MACIR, PANX1, DDX28, FAM184B, MUCL3, ABR, LRRC26, NEO1, ADAMTS15, PEMT, SPEF2, SNX7, ANAPC11, WTIP, NBPF20, MEIS1, CABP1, RDH10, TRIM29, CATSPERG, C6, NPM1, BAMBI, KIAA1549L, NPFFR2, SPON2, BORA, SPEGNB, SIN3A, ARHGEF19, DOCK4, VPS26C, DSE, KDSR, KDR, ZFHX3, BRIX1, DRD1, SKA1, SPHK2, FRAS1, SPHK1, SH2B3, MAP1LC3B2, RBP3, FNDC10, NAPA, COX10, CANX, THBD, CRACR2A, TOP1MT, CAPRIN1, NT5DC1, KIAA0753, GAB2, SHH, POLR3C, LRRC8D, BMP8A, INPP4A, CAPN8, SHROOM3, CDK13, SLC12A9, FBXO34, TEDC1, C1QL1, ST7L, GABRA4, SLITRK3, WDR74, DLX6, ESR1, NFYA, AHSA1, SCNN1A, TMEM170B, LLPH, RWDD2B, CLSTN2, NUSAP1, DUOXA2, NBPF10, RAMP3, ANKRD52, ANKRD35, SAR1B, SRRD, SLC1A4, TRIM68, CENPS, SOD2, ECE1, PPP1R37, MACROH2A2, RAB1B, HEBP2, ADAM10, LOC102724159, IDI1, SLC6A1, DMPK, SLC6A6, CZIB, ASXL2, MRFAP1, ZIC5, NLRP6, SHROOM1, GRK5, CRB1, PDLIM3, CIRSR, FAM53A, ANKRD46, POLE3, ARFIP1, PIK3CB, MARCKS, LLGL2, GGA3, ZMYM1, BCAR1, ADAR, ATL2, MAP3K2, PAK5, POFUT3, FLRT1, EXOC8, FLCN, RPS29, OXR1, REEP3, RPS3A, VCAN, WNT6, ATP6V0E2, PF4, FMC1-LUC7L2, GSC2, PACRG, TMEM192, WHRN, MAGI1, UQCC3, MAP2K1, CNOT9, HEPHL1, KIRREL3, MEPCE, DELE1, MIB2, PRR5L, PSMD9, NBPF19, ALKBH4, RBM47, CYTH3, EPC1, CELF5, PTPRT, XRN2, MCF2L2, TGFBR2, UNC45A, ASS1, MSANTD2, CLCN2, TEX14, ZDHHC5, MCM8, SNX8, ZNF678, DHX29, NGF, GPAT3, MPP7, TTC22, OPLAH, TXLNA, FGFR4, MYO7A, KRT222, KLHL18, ETNPPL, HDAC2, GPC5, TRIP12, HSF2, ZEB1, ESRRB, ENDOV, TRIM27, GRAMD1B, PRRC2A, KPNA7, TTC34, CYP26C1, DMXL1, UGT2B7, PDP1, COLEC12, PUS7L, MGAT5B, KCNJ12, SACK1H, GDAP1, PRAG1, UGT1A1, FTCD, PIP4K2B, RAB40C, ADAMTS10, PGAP2, SLC16A11, CDNF, OXTR, ABCA1, SLIT1, CASZ1, TLX1, HIF1A, RB1CC1, TOE1, RIOK1, PARP1, SKAP1, MYLK4, TSGA10, EPB41L4A, CNOT6, IST1, TRIM4, SERPINA1, QRICH1, PPM1B, PELP1, TPGS2, PKP4, GSX2, APLP1, FCGBP, MAPK1, HNRNPM, SMAD6, VIRMA, ZNF462, HSPA1A, SH2B1, YPEL1, PSPC1, CDKN1C, WARS2, TCF7L1, CTHRC1, SWT1, BOC, ARMC5, HRH3, CD82, PRDM15, RPS15, PRICKLE1, GBX2, PDXK, CDH18, PLA2G4C, BCL2L11, IL22RA1, TTC3, BORCS6, NRTN, TUNAR, ADCYAP1R1, DYNLT2B, ZFYVE19, C1GALT1, MTFP1, REEP1, COL28A1, DIXDC1, HNRNPA2B1, CYSTM1, NOCT, DUXA, SATB1, MORF4L1, ZBTB46, NELFB, NPTX1, TBR1, MX1, SETD7, CAMK4, DNM2, KCNE1, NCAPD3, CHKB, CHIT1, SNRPA1, FBXW7, ZP3, MISP, UBE2D1, ACER1, ATF7IP2, PODNL1, CCR6, PKNOX1, CENPS-CORT, UNC5D, KDM8, LOC102723475, IL20RA, EGFLAM, CIDEB, S1PR4, ASB10, STUM, GRM3, CYP51A1, HDLBP, RCC2, LCLAT1, CBFB, KLLN, HNRNPH1, LUC7L2, STON1-GTF2A1L, NCOA5, SLC2A9, CHD5, EZR
Column: Data_Sheet_2.xlsx-ST4-Supplementary_Table_4_-_RVTESTS_analysis_results_SKAT
Caption: testing, a total of 167 significant and consistent probes corresponding to 126 unique genes (**Supplementary Tables 2**)  Click here for additional data file

Genes (190): ELF1, APOBEC1, UBE2C, EVX2, TUBGCP5, ITPRIPL1, RBM44, CCDC169-SOHLH2, ACTR3C, RAB3GAP2, SUCLG2, HLA-DMA, DUSP22, ZNF681, EGFLAM, CUL3, A1BG, RPUSD1, GPR37L1, KDELR1, CALHM1, MCCC1, NPAT, ATP5MC3, GOLGA8A, USF1, WDR86, AKAP12, SLC6A5, CYP2E1, S100A6, SEPTIN9, CHMP4C, MYL3, S100A5, TRIM4, CABYR, ZNF586, TNFRSF9, ST6GAL2, RCC1, H3C3, FAM174A, NKX1-1, DDX56, GPR75, SLC9B1, GTF2I, ZNF784, TRIM41, HINT2, PDPK1, SLC25A38, OXGR1, TACR3, ZNF562, COPS9, GTF2IRD1, ELOA2, SGCE, DUSP19, SLFN12L, TDRD1, PLIN5, MKRN3, ZMAT2, TYW2, SPAG1, NEIL3, MAEL, RPP21, CD163, GOPC, DEMA1, RWDD2B, CCDC169, ZNF311, EXOSC6, RAB26, TRMT10C, DAW1, ZDHHC14, GCFC2, GSDMD, INPP5F, CMTM2, SYCP2L, ISOC2, ARB2A, HDDC3, CMTM1, CCDC163, H2BC3, CYTL1, MMACHC, ERICH3, FBXO47, C11orf87, KHDC3L, ZNF426, TTC22, TESK2, SLC9B2, TNXB, TXNRD2, ALKBH3, TRIM6, LNPK, FAN1, GFM1, MAST4, RPP30, FAM53A, NFYA, UCN3, IRAK4, DIXDC1, TSTD1, LXN, ZNF649, FAM124B, UBE2U, RASSF6, HARS2, TRIM6-TRIM34, EXOC2, CRACR2A, HYPK, LRRC61, CKLF-CMTM1, FKBP11, LCLAT1, CFAP161, RAD54B, CTHRC1, KATNAL2, IRAK1BP1, HUS1B, BOLL, PUS7L, NAALAD2, TTC23, GPR75-ASB3, LDHD, PNPO, CAT, PRDM8, CD8B2, PARK7, UNC45A, GCM2, DPH1, TRAM1L1, DDX60, RAB43, FAM20C, HPS3, ZNF713, ORC5, COMT, CALCB, FDFT1, SPRYD7, DNAH17, ZNF577, CALHM2, WNK4, SPAG8, CDC42SE1, SELENOP, VWA5B2, GOLGA8B, ZNF57, HPDL, SLCO4C1, RAET1L, ZCCHC9, LLPH, RALGAPA2, FAM50B, MUC21, ISY1-RAB43, SCART1, SNU13, LIME1, OTUD6B, NIPA1, WFIKKN2, TRIM31, HLA-E
Column: Data_Sheet_2.xlsx-ST5-Supplementary_Table_5_-_Distribution_of_epivariation_within_genes_in_the_ALS_cohort
Caption: testing, a total of 167 significant and consistent probes corresponding to 126 unique genes (**Supplementary Tables 2**)  Click here for additional data file

Genes (160): EXOC2, SHANK2, ST6GAL2, ZNF681, TXNRD2, MKRN3, RPP21, ANXA2R, TYW2, TRIM40, CCDC71L, DNAH6, PLK2, H3C3, SLC9B2, GFI1, CD163, ALOX12B, ZNF562, APOBEC1, TACR3, UBE2U, COL5A2, CTNND2, RNF17, ANKS1B, NUP210L, MON1B, WDR4, EFCAB10, RNF5, PPFIA4, PFKFB3, NGLY1, ALDOC, CALHM2, IRAK4, ALKBH3, TNFRSF9, DENND1C, TNRC6C, COMT, ISOC2, CMTM2, GOPC, ACTR3C, SEMA3B, FRA10AC1, HUS1B, TDRD1, CLDN7, TARS1, ARHGAP40, ATP9B, BOLL, CALHM1, DRC4, CCDC167, MGMT, FAM110B, CALHM6, CCDC169, GALNT3, HSPB9, TUBGCP5, UBE2T, ELOA2, LCLAT1, PCLAF, CALCB, SPAG1, GALNT2, ZNF529, FAM53A, ZNF784, CCDC169-SOHLH2, CAD, DNAH17, VILL, LINGO3, PUS7L, MAB21L1, CAT, MAP3K4, AGPAT1, SPAG5, ABHD2, KATNAL2, CDKL3, OXSM, TRIM6-TRIM34, SCIN, NFATC1, ESD, DDAH2, S100A6, DDX60L, SORD, SLC9B1, CDC16, MAGEL2, SEPTIN9, CCL28, PLSCR1, RPH3AL, PDPK1, OXCT1, CMTM1, TNXB, ZFP42, NKX2-6, DDX60, PARK7, RPL13, MLF1, LNPK, SELENOP, GADL1, NBEA, SNU13, GATA4, COPG1, GSDMD, S100A5, KATNB1, TRAM1L1, NECAB2, AKAP12, THADA, LRRC4C, TRIM6, HELZ2, MKNK2, BRCA1, TRIM68, NKX1-1, NFYA, STK33, DUSP22, CRYZ, EVX2, MCCC1, ZNF432, H2BC3, DIP2C, LRRC61, TYW3, AHNAK, RNF39, ATRAID, CKLF-CMTM1, CD8B2, TRIM4, PLG, WDR97, HLA-E, CACNA1I, CXCL2, GPR39, C11orf87
Column: Data_Sheet_2.xlsx-ST6-Supplementary_Table_6_-_Distribution_of_epivariation_within_genes_in_the_controls_cohort
Caption: testing, a total of 167 significant and consistent probes corresponding to 126 unique genes (**Supplementary Tables 2**)  Click here for additional data file

Genes (123): RAD54B, CTHRC1, CHMP4C, COPS9, SPAG8, MAST4, TESK2, UCN3, ZDHHC14, UBE2C, MAEL, FKBP11, HINT2, DEMA1, SERF2, RCC1, MMACHC, TRIM41, ARB2A, TSTD1, RASSF6, NIPA1, SLC25A38, KHDC3L, VWA5B2, CUL3, NAALAD2, RAB26, ATP5F1E, SGCE, NPAT, TRIM31, HPDL, ORC5, LDHD, FAN1, EXOSC6, ISY1-RAB43, FAM174A, HDDC3, DUSP19, LIME1, RAB43, SLCO4C1, TTC22, IRAK1BP1, RPP30, CDC42SE1, WNK4, RPUSD1, GFM1, NEIL3, ZNF577, INPP5F, DDX56, HYPK, SUCLG2, SLC6A5, GTF2I, HARS2, GPR75-ASB3, RAET1L, GPR75, DPH1, ERICH3, RALGAPA2, ZNF57, CRACR2A, ZNF311, ITPRIPL1, ZNF586, LXN, PLIN5, CYTL1, DAW1, RAB3GAP2, ZNF649, HPS3, GOLGA8A, CYP2E1, A1BG, LLPH, EGFLAM, GOLGA8B, PRDM8, WDR86, KDELR1, WFIKKN2, FAM124B, PNPO, MYL3, FAM20C, GTF2IRD1, GPR37L1, SCART1, FBXO47, ELF1, UNC45A, OXGR1, MUC21, HLA-DMA, GCM2, GCFC2, ZNF713, ZCCHC9, CABYR, ZNF426, FAM50B, RWDD2B, USF1, ATP5MC3, DIXDC1, OTUD6B, SLFN12L, CCDC163, RBM44, ZMAT2, SPRYD7, CFAP161, SYCP2L, TTC23, TRMT10C, FDFT1
Column: Data_Sheet_2.xlsx-ST7-Supplementary_Table_7_-_Candidate_ALS_epivariations
Caption: testing, a total of 167 significant and consistent probes corresponding to 126 unique genes (**Supplementary Tables 2**)  Click here for additional data file

Paper: PMC10711632
